Gene lists read by software from the paper's tables and supplementary files (Rummagene). Names were converted to human gene symbols, whatever the organism studied; row order is not kept.

Genes (10): CCND1 CCND3 CCNE2 CDK6 DKK1 DYRK2 MYBBP1A RRM2 STEAP3 THBS1
Column: mmc3.docx-0-Gene

Paper: PMC11437838
